Paper: PMC11010352
Gene lists read by software from the paper's tables and supplementary files (Rummagene). Names were converted to human gene symbols, whatever the organism studied; row order is not kept.

Column: 12978_2024_1780_MOESM1_ESM.docx-3-Search
Genes (14): PSMD1, RPS13, RPS15, RPS16, RPS17, RPS18, RPS19, RPS20, RPS21, RPS23, RPS24, RPS25, RPS26, RPS5
